Paper: PMC5807043
Source: Rummagene, which extracts columns of genes from supplementary tables. Genes are given as human symbols even where the study used another organism, and not in the table's order.

Column: ijo-52-03-0637.nxml--Unnamed_1
Caption: brief, genomic markers for HPV+ and HPV− head and neck SCC are summarized in **Table II**  Markers in HPV+ and HPV− head and neck SCCsChromosomeTypeFGFR2/3PIK3CAKRASSMAD4E2F116q22TRAF3JAK3, STAT5ACadherin family membersfGATA4ATMEGFR8p11HRASTP5311q139p213pALDH1A2
Genes (11): ALDH1A2, ATM, E2F1, EGFR, GATA4, HRAS, KRAS, PIK3CA, SMAD4, TP53, TRAF3
